Paper: PMC6527758
Gene lists read by software from the paper's tables and supplementary files (Rummagene). Names were converted to human gene symbols, whatever the organism studied; row order is not kept.

Column: fendo-10-00290.nxml--Gene_affected_Germline
Genes (5): AIP CDKN1B GNAS HMGA2 PRKAR1A
